Gene lists read by software from the paper's tables and supplementary files (Rummagene). Names were converted to human gene symbols, whatever the organism studied; row order is not kept.

Genes (35): ACTB, CALR, CAT, CCL2, CCL5, CCR7, CD4, CD74, CDK4, CDKN1A, CDKN1B, CFL1, CTSD, CXCL10, CXCR3, EEF2, FCGR2B, ITGAL, MAPK3, P4HB, PA2G4, PLK1, RAB7A, RAC2, RACK1, RPL8, RPLP0, RPS15, RPS9, SNRPD2, TLR7, TNF, TP53, TUBB, TYROBP
Column: 12920_2023_1439_MOESM4_ESM.csv--Target
Caption: \usepackage{amsmath} \usepackage{wasysym} \usepackage{amsfonts} \usepackage{amssymb} \usepackage{amsbsy} \usepackage{mathrsfs} \usepackage{upgreek} \setlength{\oddsidemargin}{-69pt} \begin{document}$$G_{miR}$$\end{document}GmiR is available in Additional file **4**  Additional file 4. The mRNA–miRNA network (\documentclass[12pt]{minimal} \usepackage{amsmath} \usepackage{wasysym} \usepackage{amsfonts} \usepackage{amssymb} \usepackage{amsbsy} \usepackage{mathrsfs} \usepackage{upgreek} \setlength{\oddsidemargin}{-69pt} \begin{document}$$G_{miR}$$\end{document}GmiR) for genes in \documentclass[12pt]{minimal} \usepackage{amsmath} \usepackage{wasysym} \usepackage{amsfonts} \usepackage{amssymb} \usepackage{amsbsy} \usepackage{mathrsfs} \usepackage{upgreek} \setlength{\oddsidemargin}{-69pt} \begin{document}$$G^{A}$$\end{document}GA

Genes (10): ACTB, CAT, EEF2, LCK, MAPK3, RAC2, TLR7, TNF, TP53, ZAP70
Column: 12920_2023_Article_1439.nxml--Gene
Caption: loss of the nodes and connections in the non-preserved co-expression module. A PPI network, \documentclass[1**2**]  Genes in the set \documentclass[12pt]{minimal} \usepackage{amsmath} \usepackage{wasysym} \usepackage{amsfonts} \usepackage{amssymb} \usepackage{amsbsy} \usepackage{mathrsfs} \usepackage{upgreek} \setlength{\oddsidemargin}{-69pt} \begin{document}$${\text{G}}^{{\text{A}}}$$\end{document}GA with the corresponding degree in \documentclass[12pt]{minimal} \usepackage{amsmath} \usepackage{wasysym} \usepackage{amsfonts} \usepackage{amssymb} \usepackage{amsbsy} \usepackage{mathrsfs} \usepackage{upgreek} \setlength{\oddsidemargin}{-69pt} \begin{document}$${\text{G}}_{{{\text{PPI}}}}$$\end{document}GPPI and Turquoise module (\documentclass[12pt]{minimal} \usepackage{amsmath} \usepackage{wasysym} \usepackage{amsfonts} \usepackage{amssymb} \usepackage{amsbsy} \usepackage{mathrsfs} \usepackage{upgreek} \setlength{\oddsidemargin}{-69pt} \begin{document}$${\text{TM}})$$\end{document}TM)CD19RPLP0CDKN1ACCL2CDK4CCL5CTSDCD4RACK1CD74

Genes (10): CCL2, CCL5, CD19, CD4, CD74, CDK4, CDKN1A, CTSD, RACK1, RPLP0
Column: 12920_2023_Article_1439.nxml--Gene_1

Paper: PMC9869547
